Paper: PMC4240255
Source: Rummagene, which extracts columns of genes from supplementary tables. Genes are given as human symbols even where the study used another organism, and not in the table's order.

Column: cn500094a.nxml--TRP_target
Caption: is a psychoactive compound in Cannabis sativa, which belongs to the family Cannabaceae (Figure **1**)  Phytochemicals That Modulate TRP ChannelsTRPA1539TRPV4TRPM8TRPV1TRPV3TRPC6TRPP
Genes (6): TRPA1 TRPC6 TRPM8 TRPV1 TRPV3 TRPV4
